Paper: PMC11858726
Gene lists read by software from the paper's tables and supplementary files (Rummagene). Names were converted to human gene symbols, whatever the organism studied; row order is not kept.

Column: pathogens-14-00139.nxml-Table_2-Subtype
Genes (5): ST7, CRYBG1, CD82, MMP11, SDCBP
